Source: Rummagene, which extracts columns of genes from supplementary tables. Genes are given as human symbols even where the study used another organism, and not in the table's order.

Genes (584): ABCG1, ABI3BP, ACD, ACOT11, ACSM1, ADAM12, ADAM9, ADAMTS1, ADAR, ADCY10, ADCY9, ADGRG7, ADGRV1, ADRB1, AFDN, AGFG1, AGFG2, AKAP9, ALMS1, AMFR, ANGEL2, ANKLE2, ANKRD1, ANKRD17, ANKRD45, ANP32A, ANXA7, AP1AR, AP1S3, APLP1, APP, ARHGEF11, ARID1B, ARID4B, ARPC5L, ASAH2, ASPH, ATM, ATP2B2, ATP6V0A4, ATP6V0D1, ATR, ATRNL1, AXL, B4GALNT4, BABAM2, BCAR3, BCL11A, BHLHE22, BIRC6, BLM, BLTP2, BMP2K, BMP5, BRAF, BRPF3, BRWD3, BTAF1, C4orf46, C7, C8A, C9, C9orf78, CA2, CACNA1I, CAD, CADM1, CAPN2, CARD11, CASP10, CBL, CBX4, CCDC158, CCDC30, CCDC73, CCDC91, CCL20, CCNE2, CCNI, CCNYL1, CD3G, CDC73, CDKAL1, CDKL5, CDT1, CDV3, CEBPZ, CELA1, CENATAC, CENPF, CEP135, CEP164, CEP250, CEP57L1, CEP95, CHD2, CHD6, CHRND, CLK3, CLOCK, CNOT4, CNPPD1, CNPY4, CNTN4, COL14A1, COL1A2, COPS5, COPS7B, CP, CPA6, CPLANE1, CPSF6, CR1, CRBN, CRIPT, CRYGB, CSNK2A2, CSRP2, CTNND1, CTNND2, CUL4B, CXXC1, CYB5R2, CYP20A1, DAP3, DAPK1, DARS1, DARS2, DAZL, DCAF17, DCPH1, DDR2, DDX10, DDX21, DDX6, DDX60L, DENND4B, DGAT1, DHX37, DIP2C, DIS3L2, DKC1, DLC1, DNA2, DNAI3, DNAI4, DNAJC13, DNM1, DNMT1, DNMT3B, DOCK10, DOCK9, DPP10, DRC9, DSC2, DST, DTWD1, DYNC1I1, E2F3, ECD, EDNRA, EFEMP1, EGR1, EIF2S1, EIF5, EMB, EOMES, EPHA7, EPOR, FAM120C, FAM43A, FAM89B, FBN1, FCHO2, FCRL2, FIRRM, FOXC1, FOXP1, FOXP2, FRAS1, FRYL, FUNDC1, G6PC3, GALNT5, GATAD1, GDNF, GEMIN8, GFRAL, GIGYF2, GIPR, GLS, GMNC, GMPR, GOSR2, GPATCH11, GPATCH2, GPC3, GPD2, GPI, GPR37L1, GRIP1, GRSF1, GZF1, H1-3, H6PD, HDAC2, HDGFL2, HELB, HELQ, HEPH, HERC4, HEY1, HHAT, HIF1AN, HIPK1, HK1, HLA-C, HMCN1, HNRNPLL, HNRNPU, HOXB2, HSD17B14, HSD17B4, HSD17B7, HVCN1, IFITM2, IFT172, IGFBP7, IGSF1, IKZF2, IL10, IMPG1, INPP5D, INTS1, INTS7, IPO9, IQANK1, IQCB1, IRS1, ITGB6, JAG2, JARID2, JCAD, JMJD1C, JTB, KANK3, KARS1, KAT6A, KAT6B, KATNBL1, KCNN3, KCNQ2, KCTD18, KDM2A, KDM7A, KHDC4, KIAA0319, KIAA1586, KIF5B, KLF11, KMT2A, KMT2E, KRT10, LAMA4, LBR, LDHB, LEKR1, LFNG, LGR4, LHFPL7, LHX9, LRBA, LRCH1, LRFN4, LRMDA, LRP10, LRP8, LRRCC1, LTBP3, LTN1, LYST, MAMLD1, MAN1B1, MAP3K20, MAP3K21, MAP4K3, MARCO, MASP1, MAST2, MAX, MBD4, MCL1, MECP2, MED12L, MED13L, MEGF11, MEGF9, MEIS1, METAP2, METTL23, METTL5, METTL8, MEX3A, MIA3, MMP16, MMP8, MSH6, MSL1, MT1F, MTF1, MTMR12, MUC5B, MYC, MYL6, MYO5A, MYOCD, MYRFL, NAMPT, NAV2, NBEA, NBN, NCAPD3, NDUFB5, NEB, NECTIN1, NECTIN4, NEDD4L, NEK6, NFAT5, NFATC3, NFATC4, NFIA, NFIX, NGEF, NGF, NID1, NIPBL, NLGN1, NLRP3, NLRP6, NMD3, NME7, NPTX1, NR4A2, NRBP1, NRG1, NRK, NUBP1, OAS1, ODF1, OR4C16, OSBPL9, OTUD6B, OTX1, OXCT1, PACRG, PALLD, PAX6, PC, PCDH15, PCDH7, PCGF2, PDAP1, PDE3B, PDHX, PDLIM3, PEG10, PER2, PEX11B, PEX5, PFKFB2, PHIP, PHLPP2, PIKFYVE, PIP5K1A, PKHD1, PKHD1L1, PLEKHA7, PLEKHG1, PLPBP, PML, PNLIPRP3, POC1B, PODXL, POLDIP3, POMC, PPP1R17, PPP1R18, PPP2R2B, PRDM2, PREPL, PRKD3, PROM1, PRR5L, PRRC2C, PRX, PSME4, PTGS2, PTPN14, PTPRC, PTPRZ1, PYCR3, RAB3GAP2, RABGAP1L, RALYL, RARS2, RBL2, RBM23, RBM33, RBPJ, RC3H1, RC3H2, RGS2, RGS20, RGS22, RGS3, RIC8B, RIPOR2, RNF144A, RNF213, RNGTT, RO60, ROCK1, RP9, RPAIN, RPF1, RPL12, RPL41, RPS6KA2, RPS6KA3, RPS6KC1, RTKN2, RUNX1, RUNX2, RYR2, RYR3, S100PBP, SAAL1, SACK1D, SAMTOR, SASH1, SATB1, SBF2, SCARB2, SCNN1B, SCO2, SCRIB, SEC23IP, SEC24D, SELP, SERF1B, SERPINA1, SF3B1, SF3B3, SIGLEC9, SIRT7, SIX3, SLC17A5, SLC19A2, SLC1A2, SLC22A9, SLC25A32, SLC26A9, SLC30A8, SLC31A2, SLC38A2, SLC4A7, SLC5A11, SMG7, SMU1, SNX10, SOAT1, SORCS3, SORL1, SOS1, SOX17, SP100, SPAG1, SPAST, SPATA31D1, SPICE1, SPO11, SREBF2, SRGAP2, SRP14, SRP54, SRPK2, SRSF7, SSH1, STIM1, STK11IP, STK31, STK39, STRN, SUZ12, SYT14, TACC1, TACR2, TALDO1, TAPBP, TARBP1, TATDN3, TBP, TBX20, TCF4, TDRD7, TENT5A, TERF2IP, TET2, TG, TGFB2, TGIF2, THADA, THAP11, THRB, THSD4, TIAL1, TINF2, TMCC1, TMCO1, TMEM150C, TMTC3, TNFAIP3, TNN, TNRC6B, TOP2B, TP53, TP53INP1, TPD52, TPTE, TRA2B, TRIM37, TRIM48, TRIO, TRPC1, TRPM5, TRPM6, TRPM7, TRPV2, TSC1, TSPOAP1, TTC7B, TWF1, TYW1B, UBR2, UBR3, UBR5, UFL1, UGT1A7, UGT1A8, UNC5D, UROD, USP38, UTP3, UTRN, VAMP3, VEZF1, VIRMA, VPS13A, VPS13B, VTI1A, WAC, WASHC4, WDR64, WFDC5, WNK1, WRN, WWC2, WWTR1, XIRP2, YOD1, ZBTB10, ZBTB41, ZDHHC13, ZEB2, ZFAND4, ZFP36L2, ZFR, ZNF253, ZNF367, ZNF428, ZNF595, ZNF638, ZNRF3
Column: pone.0210891.s006.xlsx-Diag_N07_indels-Genes
Caption: NEONAB data variants, filtered.(XLSX)  Click here for additional data file

Genes (387): ABCA8, ABI1, ACTN2, ACTR10, ACVR1, ADAM10, AFDN, AGPS, AHCYL1, AHNAK, ALG6, ALG8, ANGEL2, ANKIB1, ANKRD1, ANKRD36, ANXA7, AP1AR, AP4M1, AR, ARL6IP5, ARMC2, ARMH3, ATL2, ATP6V1G3, ATR, ATXN3, AURKC, AXL, AZIN2, BCAR3, BCL10, BCL9L, BLTP1, BLTP2, BMP2K, BRAF, BTN1A1, BTN2A1, C1R, C5, C6, CACNA2D3, CADM1, CALB2, CAMKMT, CAMLG, CAP1, CBL, CBY1, CC2D1B, CCDC88C, CCNC, CCNI, CCNT1, CD28, CD3G, CDCA5, CENPF, CFH, CFL2, CHD2, CHD7, CHEK2, CHIC2, CHM, CHN2, CHRNA3, CIP2A, CIT, CLOCK, CNIH1, CNKSR2, CNOT1, CNOT6L, CNOT9, CNPY4, CNTN1, COG5, COL1A2, COL4A5, COL6A6, COPA, COPS4, COPS5, COPS7B, CREB3L2, CRPPA, CRYBG3, CSDE1, CSKMT, CSMD2, CSNK2A2, CSPP1, CTDP1, CTNNB1, CXXC1, CYB5R4, CYP4Z1, DAP3, DARS2, DCPH1, DCTN2, DDX21, DDX24, DDX27, DDX60L, DICER1, DIS3L2, DMC1, DMXL2, DNAI3, EBPL, ECD, ECM2, EFHB, EHMT1, EIF2S2, EIF3J, ELMOD3, ELOVL5, EMB, ENPP1, EP300, EP400, EPC1, EPCAM, EPOR, EXOC2, F13A1, FBXW11, FCRL2, FOXP1, FOXP2, FUBP3, GALNT5, GBP2, GBP3, GDI1, GIGYF2, GIPR, GNG7, GOLGA3, GOSR2, GPD2, GPR37L1, GTF2F2, GYG1, GZF1, HADH, HDGFL3, HES1, HLA-C, HMGA2, HNRNPA0, HNRNPU, HOOK3, HRG, HVCN1, IFITM2, IFRD1, IFT172, IL16, IL22, IQGAP3, IRF4, ITGA2, ITK, JAG1, JMJD1C, JUN, KAT2B, KCND2, KDM3A, KDM4A, KDM7A, KIAA0586, KIAA2012, KIF1B, KIF2A, KIF5B, KPNA7, KRT10, LAMA3, LAMB3, LDHB, LHX9, LIPA, LIPF, LRCH1, LTBP3, LTN1, LYST, MAMLD1, MAN1B1, MAP7D1, MASP1, MCL1, MCTP1, MDM2, MDM4, MECP2, MED12L, MED13L, MED15, MED4, MED9, MEF2C, MEGF11, MEPCE, MESD, METAP2, METTL23, MLLT10, MOB2, MPRIP, MRC1, MTR, MTRR, MUC13, MYCBP2, MYH10, MYL4, MYO5C, MYOZ2, MYT1L, NAA16, NAA25, NAGPA, NAP1L1, NBAS, NEB, NEDD4L, NEFL, NF1, NFKBIZ, NHSL2, NIF3L1, NLRP3, NLRP6, NOB1, NPC2, NPNT, NR4A3, NRK, NUBPL, NUDT2, NUP160, NUP85, ODF1, OR5AC2, OR5L2, PABPC1L, PACRGL, PARP14, PBRM1, PCDH11X, PCDH15, PCNX4, PDAP1, PDLIM3, PFKM, PHC3, PIK3C3, PKHD1L1, PNPT1, POMP, PPP1R9B, PRDM8, PRELID3B, PRKDC, PRKRIP1, PRPF38B, PRR3, PRRC2C, PRTFDC1, PRUNE2, PTPRC, PTPRK, PTTG1IP, PYROXD2, QKI, RAB2B, RBL2, RBM33, RNPC3, RPH3A, RPL3, RPS25, RPTOR, RUNX1, RYR1, S100A2, SANBR, SATB1, SAXO6, SEC63, SELP, SENP7, SIGLEC7, SLAMF1, SLC22A4, SLC23A2, SLC25A15, SLC25A3, SLC38A2, SLCO1B1, SMAP2, SMCHD1, SMU1, SNX10, SNX11, SOAT1, SORCS3, SORL1, SORT1, SOS1, SPTLC3, SREBF2, SRP14, SRPK2, SRRT, ST6GALNAC3, STAT1, STIM1, STX7, STYX, SUCO, SUMO3, TBX20, TCF20, TDRD7, TG, TMED9, TMEM63A, TNFAIP8, TNFSF13B, TNKS2, TNRC6B, TNS3, TOP2A, TOP2B, TP53BP1, TP53INP1, TPM1, TPRN, TRAPPC13, TRAPPC9, TRIM51, TRPV4, TSPYL2, TSPYL4, TTC5, TTC8, TTL, TTLL5, TTLL9, UBA3, UBR3, UBR4, UBR5, UCP1, UGGT1, UGT2A3, UGT2B7, UNC80, USP48, UTP20, VCP, VEGFC, VPS13A, WAC, WASHC2A, WDR11, ZBTB40, ZCRB1, ZEB2, ZFP36L2, ZIC5, ZMYM5, ZNF138, ZNF253, ZNF263, ZNF703, ZNF738, ZNF830, ZSCAN23
Column: pone.0210891.s006.xlsx-Diag_N08_indels-Genes
Caption: NEONAB data variants, filtered.(XLSX)  Click here for additional data file

Genes (651): A2ML1, AASS, ABCA13, ABCC5, ABCD3, ABI1, ACOT7, ACSL1, ADAM10, ADAM9, ADCY6, ADGRV1, ADK, AFAP1, AFDN, AFF3, AGGF1, AGL, AKAP9, ALG8, ALMS1, ALS2, ALX1, ANKRD17, ANKRD26, ANKS1B, ANXA1, ANXA4, APBB2, APOBEC3G, APP, APTX, AQR, ARFGEF1, ARFGEF3, ARHGAP12, ARHGAP18, ARHGAP29, ARID1B, ARL14EP, ARL6IP6, ARMC2, ARSH, ARV1, ASAH1, ASCC3, ASPH, ATG13, ATL1, ATP10D, ATP2A2, ATP6V0A2, ATP6V1D, ATP8A2, ATR, ATRNL1, ATXN2, ATXN3, AUH, BACE2, BAG1, BCAT1, BCL9L, BDH1, BDH2, BIRC6, BLTP2, BMP5, BMPER, BMS1, BNIP3L, BOC, BOLL, BRAF, BRIP1, BRWD3, BTN2A1, C22orf42, C3orf52, C4orf50, CABP5, CABP7, CACNB2, CACNG4, CACUL1, CAPS2, CASK, CBLB, CBLL1, CBY1, CCDC28A, CCDC30, CCDC91, CCN6, CCNC, CCNL1, CCNYL1, CCR3, CD207, CD3G, CD44, CD9, CD96, CDC14A, CDC14B, CDC42BPA, CDC73, CDH1, CDK19, CDK7, CDKAL1, CDKL5, CENPF, CEP162, CEP290, CFAP47, CFH, CHD2, CHD4, CHD8, CHEK2, CHMP5, CLCN3, CLEC7A, CLK4, CNIH4, CNKSR2, CNOT1, CNPY3, CNTNAP4, COL11A1, COL14A1, COL1A1, COL1A2, COL23A1, COL3A1, COL9A1, COLQ, COPS3, COPS7B, CP, CPSF6, CREB5, CRPPA, CRTAP, CSMD3, CTNNA2, CUBN, CUL4B, CUL9, CXCL5, CXXC1, CYP2C8, CYP4F12, DAAM1, DAP3, DAPP1, DCAF13, DCAF6, DCC, DCPH1, DDHD1, DDX20, DDX21, DDX27, DDX3X, DDX47, DDX6, DDX60L, DIAPH1, DICER1, DLC1, DLG5, DMXL2, DNAJC13, DNAL1, DNER, DOCK4, DPY19L2, DSC2, DST, DTNA, DTNBP1, DTWD1, DUOX2, DYNC1I1, DZANK1, E2F3, ECPAS, EFEMP1, EGR1, EHBP1, EIF2B1, EIF3J, EIF5B, ELMO2, ELMOD2, EMB, EMC2, EMC7, ENPP1, ENPP3, ENTPD7, EOGT, EPB41L5, EPHA7, ERCC3, ERCC6, ERCC6L2, ERGIC2, ESCO1, ETV6, EXOC2, EYS, FAM111B, FAM114A2, FAM50A, FAM9B, FANCL, FBXL3, FBXO48, FBXW11, FBXW7, FCHSD2, FGD6, FHIP2A, FLT1, FNBP1L, FOXF2, FOXP2, FRAS1, FREM2, FRG1, FRY, FSD1L, FYTTD1, GAB1, GABRR2, GALNT5, GALNT7, GALR1, GBP3, GCN1, GDNF, GIMAP4, GK, GLP1R, GLRA2, GLYATL3, GMNC, GNL2, GOPC, GPC3, GPR19, GRHPR, GRK4, GSR, GTF2F2, GYG1, GYG2, GZF1, HBP1, HDAC2, HDAC9, HEATR6, HIF1A, HMGN3, HNF1B, HNRNPA0, HNRNPA2B1, HORMAD2, HOXA1, HSD17B14, HSF2, HSP90AB1, ID4, IDH1, IGSF3, IMPA1, IMPG1, IQGAP2, IRX5, ISCU, ITGA11, ITGA2, ITGB1BP1, ITPR1, ITPR2, ITPRID1, JAG1, JMJD1C, JTB, KARS1, KAT6B, KATNBL1, KDM4A, KDM7A, KIAA0319, KIAA1586, KIF13A, KIF1B, KIF21A, KIF2A, KLF11, KLF7, KMT2A, KMT2C, KMT2E, KPNA2, KRT10, KRT33B, KRT76, KRT77, KRT85, L3MBTL3, LAMA2, LAMA4, LAMC1, LAMC2, LARP4, LEF1, LHFPL3, LIPA, LNPK, LNX2, LONP2, LPP, LRP10, LRRFIP1, LVRN, LYST, MACF1, MAN1B1, MAN2A1, MANBA, MAP3K15, MAP3K20, MAP3K5, MAP3K7, MAP7D1, MAP9, MAPKAP1, MAPKAPK5, MARCKS, MARCO, MCL1, MCM9, MDM2, MDN1, MED12L, MED13L, MED15, MEGF10, MEIS1, MESD, MGAM2, MGST2, MICAL2, MICAL3, MIS18BP1, MKI67, MLH3, MMGT1, MMP16, MMP8, MMUT, MORC2, MRC1, MRPL1, MT1F, MTERF1, MTFR2, MTMR3, MTPAP, MYC, MYH11, MYH15, MYH9, MYO5A, MYO5C, MYT1L, NAA35, NAB1, NALCN, NAMPT, NAP1L2, NAV2, NAV3, NCAPD3, NCBP1, NCKAP1, NCOA4, NDUFAF5, NDUFS3, NECTIN3, NEDD1, NEDD4L, NEO1, NFIA, NFIX, NLE1, NMD3, NOB1, NOL4, NPM1, NPNT, NR2F2, NRBP1, NRCAM, NRG1, NT5C2, NUDT2, NUP160, NUP42, OARD1, ODAD3, OGDH, OSBPL8, OTOGL, PAK3, PAPSS2, PATJ, PBLD, PBX1, PCDH15, PDYN, PDZD2, PEG10, PERP, PEX1, PEX11B, PGBD4, PHIP, PHKB, PIDD1, PIK3CA, PIKFYVE, PLK2, PLRG1, PMM2, POLDIP3, POLE2, POU6F2, PPFIBP1, PPHLN1, PPM1D, PPP1R9B, PRDM5, PRDM8, PRDX4, PREPL, PRKAG2, PRKDC, PRMT3, PRPF31, PRRC2C, PRTFDC1, PSIP1, PTGS2, PTPN12, PTPN14, PTPN4, PTPRK, PTS, PYCR3, PYGO1, QKI, QPCT, RAB18, RAB23, RAB3GAP2, RASSF3, RAVER2, RBBP6, RBFOX1, RBFOX2, RBM15, RBM33, RBMXL1, RELN, REV1, REV3L, RGS20, RGS7, RIOK1, RNASEH2B, RNF150, RNF175, RNGTT, ROBO1, ROBO2, ROCK1, ROR2, RP9, RPA4, RPGRIP1L, RPL12, RPL19, RPL3, RPL41, RPS6KA3, RSPH4A, RUNX1, RXFP2, SAAL1, SAFB, SASH1, SAT1, SCN8A, SDHA, SEC24A, SEC31A, SEC62, SEC63, SERPINI1, SF3B1, SFSWAP, SFXN5, SGIP1, SH2B1, SIRT5, SKIC3, SLC12A2, SLC19A2, SLC25A3, SLC2A2, SLC35F5, SLC35G2, SLC38A9, SLC7A9, SLITRK5, SLTM, SMAD7, SMARCA2, SMCHD1, SMG7, SMYD3, SNX1, SNX10, SNX17, SOD2, SORCS3, SOS2, SPATA31H1, SPEN, SPINK5, SREBF2, SRPK2, SSX5, ST7, STIM2, STK31, STK36, STX7, SULF1, SULT1C4, SUMO3, SUZ12, SWAP70, SYT14, SYTL2, TAOK2, TASOR, TBK1, TBL1X, TCF12, TCF20, TCF7L2, TDO2, TDRD12, TENT4A, TET2, THBS1, TIMP3, TLE1, TM9SF3, TMX3, TNC, TNKS, TNS4, TOB1, TP53BP1, TP53BP2, TP53INP1, TRAPPC3, TRAPPC8, TRDN, TRIM37, TRIP12, TRPC1, TRPM6, TRPM7, TRUB1, TSEN54, TSLP, TSPAN8, TTC8, TTLL5, TTLL9, TUBA4B, TYW1B, UBA3, UBE3C, UFL1, ULK4, UNC5C, UNC80, UQCRC1, USH2A, USP30, USP34, UTP15, UTP3, VEGFA, VIT, VNN1, VPS13A, VPS13B, VPS33B, VPS36, VPS50, VPS51, VSX1, WAC, WASL, WDFY3, WDR11, WDR12, WNK1, WRN, XPA, XRCC5, YBX3, YEATS2, YWHAE, YY1, ZBTB35, ZBTB41, ZDHHC13, ZEB2, ZFAT, ZFP36, ZFP36L2, ZIC2, ZNF23, ZNF253, ZNF367, ZNF428, ZNF436, ZNF830, ZNF845
Column: pone.0210891.s006.xlsx-Diag_N09_indels-Genes
Caption: NEONAB data variants, filtered.(XLSX)  Click here for additional data file

Genes (1286): AARS1, ABCA12, ABCA13, ABCA3, ABCA4, ABCA6, ABCA8, ABCB7, ABCC1, ABCC11, ABCD3, ABCF2, ABHD11, ABI1, ABL2, ACACA, ACACB, ACAD10, ACD, ACIN1, ACLY, ACSL5, ACTA2, ACTN1, ACTN2, ADAM30, ADAM9, ADAMTS18, ADAMTSL3, ADAMTSL4, ADCY5, ADCY6, ADGRB1, ADGRG2, ADGRG4, ADGRG7, ADGRV1, ADIPOR1, AFDN, AFF2, AGL, AGPS, AGTPBP1, AGXT2, AHNAK, AHSG, AIDA, AIFM1, AK7, AKAP9, AKR1B10, AKR1D1, ALK, ALMS1, ALPP, AMY1A, ANG, ANK2, ANKH, ANKLE1, ANKRD17, ANKRD22, ANKRD42, ANKRD46, ANKRD49, ANKS1A, ANKS1B, ANO3, ANTXR2, ANXA11, ANXA5, AP1G1, AP4M1, APBB2, APOL1, APOL5, ARAP1, ARFGEF1, ARHGAP18, ARHGAP29, ARHGAP39, ARHGAP5, ARHGEF11, ARHGEF25, ARHGEF7, ARHGEF9, ARID1B, ARID2, ARL15, ARMC6, ARNT, ARPC5, ARV1, ASAH1, ASH1L, ASPH, ASS1, ASXL1, ASXL3, ASZ1, ATG10, ATG3, ATP11B, ATP1A3, ATP2B2, ATP2C1, ATP5MC1, ATP6AP2, ATP6V0A4, ATP6V1B2, ATP6V1G3, ATP8A2, ATR, ATRN, ATXN1, AUTS2, AXL, B2M, B3GALNT2, B4GALT5, BAG1, BAHCC1, BAZ1B, BBS9, BCAM, BCAP29, BCAS3, BCORL1, BDP1, BEND7, BLMH, BLNK, BLTP2, BMP2K, BMP5, BMPR1B, BMPR2, BNIP3L, BRCA2, BRD8, BRD9, BRIP1, BRMS1, BRWD3, BTAF1, BTNL9, BZW2, C12orf43, C17orf107, C1R, C1orf56, C21orf91, C3, C5orf22, C6, C7, CA8, CACNA1A, CACNA1D, CACNA1F, CACNA1H, CACNA2D1, CACNA2D3, CADM1, CALR, CAMK1D, CAMKMT, CANX, CAPN2, CAPZA1, CARMIL3, CASP3, CASQ2, CASS4, CAT, CAV1, CC2D1A, CCAR2, CCDC158, CCDC170, CCDC30, CCDC47, CCDC66, CCDC73, CCL20, CCNE2, CCNL1, CCNT1, CCS, CD1B, CD27, CD28, CD46, CD6, CD84, CD86, CD8B, CD99L2, CDC14B, CDC37, CDC42, CDH18, CDHR3, CDKAL1, CDKL1, CDKL5, CDKN2A, CDS1, CDT1, CDV3, CENPF, CENPH, CEP164, CEP57, CFAP47, CFAP54, CFH, CHCHD10, CHD1, CHD2, CHD3, CHD6, CHD7, CHIT1, CHL1, CIBAR1, CIROZ, CLCN4, CLCN7, CLDN1, CLDN34, CLEC7A, CLPTM1L, CLTRN, CLXN, CNBD2, CNGB3, CNKSR2, CNOT10, CNOT4, CNOT7, CNPPD1, CNPY3, CNTLN, CNTN6, COG1, COG5, COL14A1, COL1A2, COL21A1, COL27A1, COL4A5, COL6A1, COL6A3, COL6A6, COL7A1, COL9A1, COP1, COPA, COPS5, COPS7B, COPZ1, CPLANE1, CPS1, CPSF6, CRACD, CREB5, CREBBP, CRTAP, CRTC1, CRTC3, CRYBA4, CSDE1, CSGALNACT1, CSMD1, CSMD3, CSNK1G3, CTAG1B, CTDSP1, CTNNA2, CTNND1, CTNND2, CTRC, CTTN, CUBN, CUL5, CUX2, CXCL5, CXCR4, CYP20A1, CYP3A7, CYP4Z1, DARS1, DARS2, DCAF13, DCAF17, DCPH1, DCT, DDR2, DDX20, DDX51, DDX59, DENND4C, DGAT1, DGKE, DHODH, DHRS9, DHX30, DIAPH3, DICER1, DIP2C, DKC1, DLC1, DLG5, DLX5, DMC1, DMRTA1, DMTF1, DNAH10, DNAJC21, DNASE1L1, DNHD1, DNM1L, DNMT1, DOCK10, DOCK4, DOCK5, DOCK8, DOCK9, DPH5, DRICH1, DROSHA, DSC3, DSP, DUX4, DVL2, DYNC1H1, DYNC2H1, DYRK3, ECPAS, EDA, EDIL3, EEF1A1, EFCAB5, EFEMP1, EFHC1, EFR3B, EGF, EIF3H, EIF4E, EIF4G3, ELAVL2, ELF4, ELF5, ELK1, ELMO2, ELMOD2, ELOA, ELOVL5, ELP3, EMB, EMC2, EML2, EML6, ENPP1, ENSA, ENTPD5, EP300, EP400, EPHA3, EPHA6, EPHA7, EPHB2, EPHB6, EPS15L1, ERAP1, ERBB3, ERCC3, ERCC6L2, ERGIC2, ESCO2, ESR2, ESRP1, ESYT3, ETFA, ETS1, ETV2, EVI5, EWSR1, EXOC1, EXOC6B, EZH1, EZR, FAAH2, FAAP24, FAM120C, FAM13A, FAM186A, FAM193B, FAM50A, FANCL, FANCM, FARSB, FAS, FAT4, FBRS, FBXO11, FBXW10B, FBXW11, FER1L5, FERRY3, FGA, FGG, FIG4, FIGLA, FKBP9, FLNB, FLT1, FN1, FNBP1L, FNDC3B, FNDC5, FNIP2, FOCAD, FOXF1, FOXP2, FREM1, FREM2, FRMD4B, FRMD6, FRMPD3, FRY, FUBP1, FUS, GABRR3, GAGE1, GALC, GALNT5, GALNT7, GAP43, GAS7, GBE1, GCGR, GDAP1L1, GFRA2, GIGYF1, GIGYF2, GIPR, GLB1, GLB1L3, GLCCI1, GLIPR1L2, GLRA2, GLS, GMPR, GNA11, GNL2, GNPTAB, GOLGA2, GOLGA4, GOSR2, GPC4, GPR176, GPR25, GPS1, GRAMD2A, GRHL1, GRHPR, GRIA1, GRID2, GRK4, GSE1, GSN, GSR, GSTA2, GTF2H1, GTF2I, GTF2IRD2B, GZF1, H2BC17, HACD2, HADH, HAMP, HAND2, HCFC1, HDAC2, HDGFL2, HEATR5B, HELQ, HERC1, HEY1, HFM1, HLA-DPB1, HMCN1, HMGXB3, HNRNPA0, HNRNPH1, HNRNPLL, HOOK3, HOXA13, HOXD8, HP, HP1BP3, HR, HSD3B2, HSF4, HSP90AA1, HTR1D, HTR4, HUS1B, HVCN1, HYCC1, IDH1, IFI6, IFNAR1, IFRD1, IGF2R, IGSF3, IKZF3, IL10, IL16, IL17RA, IL27, ILDR1, IMMT, INAVA, IQGAP2, IRS2, IRX4, IST1, ITGA1, ITGA2, ITGA8, ITGA9, ITGB1BP1, ITIH2, ITK, JADE2, JAKMIP1, JARID2, JTB, JUNB, KALRN, KAT6A, KAT6B, KCNA4, KCP, KDM4A, KDM5B, KIAA2012, KIF13A, KIF2A, KIF5A, KIFAP3, KLF4, KLHL12, KLHL34, KMT2C, KMT2D, KNOP1, KNTC1, KRT12, KRT16, KRT6B, L2HGDH, LAMB3, LAMC1, LARS1, LARS2, LBR, LDHA, LEPROT, LGR4, LGR6, LHCGR, LHFPL3, LHX1, LHX9, LIG3, LILRA2, LILRB2, LIPA, LMBR1, LMTK3, LNP1, LNPEP, LONRF1, LRBA, LRIG2, LRP1B, LRP8, LRRC36, LRRC71, LRRK2, LSR, LTBP1, LTBP3, LTN1, LUZP2, LY6H, LY6K, LYST, MAD1L1, MAGEE1, MAGI3, MAK16, MAMLD1, MAN1A2, MAN1B1, MAP10, MAP2K3, MAP2K5, MAP3K1, MAP3K15, MAP3K4, MAP3K7, MAP4K5, MARCKS, MARCO, MAS1L, MASP1, MBD4, MC1R, MCL1, MCM9, MDFI, MDM2, MDN1, MECOM, MECP2, MED12, MED12L, MED13, MED13L, MED14, MEGF10, MEIOSIN, MEIS1, MESD, MEST, METTL16, METTL18, METTL22, METTL23, METTL2B, MFSD11, MGST3, MIA3, MIF4GD, MIMS2, MINAR1, MINDY4, MIS18A, MITF, MIX23, MKI67, MKKS, MLC1, MLH3, MLLT3, MMP14, MMS19, MOB1B, MOB2, MOCS2, MPDZ, MPHOSPH9, MPRIP, MPZ, MRC1, MRE11, MROH2B, MRPL1, MRPL33, MS4A12, MSI2, MSL1, MSRA, MT1H, MTBP, MTMR11, MTRR, MTSS1, MTSS2, MTUS1, MUC5AC, MUSK, MVB12A, MYBL1, MYBPC1, MYBPC3, MYCBP2, MYH10, MYH14, MYH9, MYO10, MYO15B, MYO5B, MYO9B, MYRF, MYT1L, NAA16, NABP1, NADK, NAP1L3, NAP1L5, NAT10, NAV2, NBAS, NBEA, NBEAL1, NCAPD2, NCKAP1L, NCOA4, NCOR1, NDST4, NDUFA12, NDUFB5, NEB, NECAB3, NECTIN2, NECTIN4, NEMF, NFKBIZ, NFU1, NIBAN1, NIPBL, NKPD1, NKX2-3, NLE1, NLN, NLRC5, NLRP2B, NLRP3, NOB1, NOBOX, NOP58, NOS1AP, NOS3, NOTCH2, NOTCH4, NPAS2, NPAS3, NPR1, NR1I3, NRAP, NRG1, NRP2, NTHL1, NUP155, NUP205, NUP42, OAS1, OAT, OCRL, OGT, OIT3, OLIG2, OR13F1, OR14C36, OR4C12, OR6C75, OS9, OSBPL8, OTOF, OTUD4, OTUD7B, OXR1, P3H2, PACRGL, PAFAH1B1, PAPOLA, PAPSS1, PAPSS2, PARP11, PAX4, PAX5, PAXIP1, PBX1, PCARE, PCCB, PCDH11X, PCDHB6, PCDHB9, PCED1A, PCM1, PCNT, PCNX1, PCNX2, PCYOX1L, PDAP1, PDE8A, PDE8B, PDGFB, PDGFRL, PDK4, PDRG1, PEG10, PER2, PEX1, PEX26, PEX6, PFKFB2, PGAM5, PGM1, PHAX, PHF8, PHLPP2, PHOX2B, PICK1, PIKFYVE, PIP5K1A, PIR, PITPNM3, PIWIL1, PIWIL2, PKD1L2, PKHD1L1, PLAAT4, PLAU, PLCG2, PLCH1, PLD5, PLEKHA4, PLEKHF2, PLEKHG4, PLIN1, PLTP, PLXND1, PMEPA1, PMS2, PNMA5, PNPT1, POFUT2, POLB, POLDIP3, POLE2, POLG, POLR1B, POLR1C, POMK, POU6F2, PPFIA4, PPIP5K2, PPM1B, PPP1R12B, PPP1R15B, PPP1R17, PPP1R9B, PPP4R1, PRCP, PRDM10, PRDM2, PRELID3B, PREX2, PRICKLE2, PRKACB, PRKCB, PRKCH, PRMT3, PROK2, PRPF19, PRPF3, PRPSAP2, PRR11, PRRC2C, PRRG4, PRSS1, PSIP1, PSMD11, PSMD14, PSME4, PTEN, PTGS2, PTH2, PTPN2, PTPN21, PTPN4, PTPRC, PTPRD, PTPRK, PTPRO, PUM1, PYGB, PYGO1, QSER1, RAB2A, RAB3A, RAB3GAP2, RAB7A, RABGAP1L, RAD52, RALGAPB, RALGDS, RAP1GAP, RAP2A, RASA1, RASGRP3, RASSF3, RASSF8, RBFOX1, RBL2, RBM15, RBM24, RBM3, RBM33, RBM45, RBM6, RBPMS, RC3H1, RCBTB2, RCSD1, REL, RELCH, RELN, REM2, REV1, REV3L, RGP1, RGS21, RGS3, RHOA, RHPN2, RIC1, RIC8B, RILPL1, RIMS1, RINT1, RIPOR2, RNF10, RNF115, RNF144A, RNF150, RNGTT, RNH1, RO60, RP9, RPA4, RPH3A, RPL18, RPL41, RPS21, RPS6KB1, RPS6KC1, RSBN1, RTN1, RYR2, SAMD11, SAMD4A, SANBR, SAT1, SAT2, SAXO1, SCAF8, SCARB2, SCEL, SCFD1, SCN11A, SCPEP1, SDF2, SDHA, SEC11A, SEC14L6, SEC22C, SEC23A, SEC23B, SEC23IP, SEC24B, SEC24D, SEC62, SEL1L3, SELENOT, SEMA3A, SEMA3E, SEPSECS, SERPINA1, SERPINB1, SERPINB11, SERPINB8, SERPINI1, SERPINI2, SETD2, SETD7, SFMBT2, SH2B1, SHANK2, SHOX2, SHTN1, SIGLEC7, SIM2, SIN3B, SIRT3, SIX4, SKAP2, SKIC3, SLC11A1, SLC11A2, SLC12A2, SLC12A9, SLC1A2, SLC22A1, SLC22A13, SLC24A1, SLC25A12, SLC25A17, SLC25A3, SLC25A36, SLC25A38, SLC25A40, SLC26A3, SLC26A4, SLC26A7, SLC30A5, SLC30A7, SLC35F5, SLC35G2, SLC36A1, SLC38A2, SLC39A8, SLC3A1, SLC45A4, SLC4A11, SLC4A2, SLC4A8, SLC66A3, SLC6A18, SLC7A11, SLC8A2, SLC9C2, SLCO1B1, SLCO5A1, SLITRK5, SLU7, SMAD7, SMARCA2, SMARCA4, SMG7, SMURF1, SNAP47, SNX10, SNX21, SNX5, SNX8, SOAT1, SORL1, SOX17, SP1, SP8, SPATA7, SPEG, SPG21, SPIDR, SPON1, SPOP, SPPL3, SPTB, SRGAP3, SRPK2, SRRM1, SRSF7, SSH1, SSX5, STAG3, STAMBP, STK11IP, STK32C, STK35, STK38L, STK39, STRA6, STT3B, STX8, STXBP3, SUCLG1, SUGP2, SULT1C4, SUMO1, SUMO3, SUPT20HL1, SUSD4, SUZ12, SWAP70, SYCP2, SYNE1, SYNE2, SYNE4, SYT14, TAF1, TAF15, TAF1B, TAF2, TAF5L, TAPT1, TAS2R38, TBC1D5, TBC1D7, TBK1, TCAIM, TCF12, TCF4, TCF7L2, TDRD7, TECPR1, TENT4A, TENT4B, TEP1, TERF2IP, TET3, TEX15, TFAP2B, TFCP2L1, TFDP1, TG, TGFB2, TGFBR1, THADA, THRA, THSD4, THSD7A, THSD7B, TIAL1, TIMM44, TLK1, TLR5, TM2D1, TMC1, TMC2, TMC4, TMED9, TMEM229A, TMEM60, TMEM63A, TMEM63C, TMEM70, TMEM86A, TMOD2, TMPRSS13, TMPRSS2, TMTC3, TMX2, TNFAIP3, TNFRSF11B, TNFRSF19, TNFRSF1A, TNFRSF9, TNKS, TNN, TNPO3, TNR, TNRC6B, TOM1, TOP2B, TPH1, TPM3, TPM4, TRAF3, TRAPPC9, TRIB2, TRIM33, TRIM37, TRIM51, TRIM64B, TRIO, TRMT13, TRMT44, TRMU, TRPC1, TRPM2, TRPM3, TRPV2, TRPV5, TRRAP, TSC22D1, TSEN54, TSHR, TSPYL2, TTC21B, TTC33, TTC5, TTC8, TTLL6, TUBGCP2, TUT7, TXNDC5, TYK2, TYW1B, UACA, UBAP1, UBAP2L, UBE2H, UBE2Q1, UBQLN1, UBR3, UBR5, UBXN7, UCP1, UGCG, UGP2, UGT2B4, UIMC1, ULK4, UMODL1, UNC13A, UNC13C, UNC80, UQCRQ, URI1, USF2, USH2A, USP13, USP15, USP25, USP26, USP33, USP35, USP9X, UTP6, UVRAG, VAV2, VEGFD, VMA21, VPS13A, VPS33B, VPS37A, VPS50, VRK1, VWA3B, WASHC4, WDR11, WDR13, WDR44, WDR82, WNK1, WRAP73, WRN, WWC3, XCL1, XKR5, XRCC2, XRCC5, YBX3, YIPF1, YTHDC2, YTHDF1, YTHDF2, YTHDF3, YWHAZ, YY1, ZAN, ZBTB7B, ZC3H3, ZCCHC14, ZCCHC17, ZCCHC3, ZDHHC11B, ZDHHC15, ZEB2, ZFAND2B, ZFC3H1, ZFHX3, ZFP36L2, ZFYVE28, ZMYM3, ZMYM6, ZMYND8, ZNF107, ZNF138, ZNF185, ZNF234, ZNF263, ZNF267, ZNF28, ZNF3, ZNF398, ZNF423, ZNF506, ZNF592, ZNF737, ZNF761, ZNF764, ZNF800, ZNF81, ZNF83, ZNRF3, ZRSR2, ZYG11B
Column: pone.0210891.s006.xlsx-Diag_N12_indels-Genes
Caption: NEONAB data variants, filtered.(XLSX)  Click here for additional data file

Genes (461): A2M, ABCA1, ABCB1, ABCD3, ACAD9, ACO1, ACSL5, ACTR3, ACVR1, ADAM10, AGK, AGL, AGTPBP1, AMMECR1, ANKIB1, ANKRD1, ANKRD26, ANLN, ANXA1, ARHGEF6, ARHGEF9, ARIH1, ARK2C, ARL3, ARMCX2, ARSH, ARX, ASCC3, ASPH, ATG2B, ATL2, ATN1, ATOSA, ATOX1, ATP13A3, ATP2B1, ATP2C1, ATP6V0A4, ATP6V1D, ATP8A2, ATRX, ATXN3, BAIAP2L2, BATF3, BAZ1B, BCAM, BCOR, BLTP2, BMP2K, BNIP2, BNIP3L, BPTF, BRCA1, BRD2, BTN2A1, C2CD5, C9orf78, CA2, CAB39L, CABIN1, CADM1, CALB2, CALD1, CAPN2, CARD8, CARNMT1, CASP10, CBL, CCDC88C, CCNC, CELSR2, CEP57L1, CEPT1, CFL2, CHCHD2, CHD2, CHD6, CHD7, CHD8, CHEK2, CHGA, CHRNG, CIMIP5, CIROZ, CKAP2, CLDN16, CLOCK, CNPPD1, CNPY4, COG2, COG5, COL11A2, COL2A1, COL4A2, COL6A3, COPS5, COPS6, COPS7B, CP, CPLANE1, CREB3L2, CRTC1, CSKMT, CTDP1, CTSW, CUBN, CUL4B, CXXC1, CXorf66, CYFIP1, DAPP1, DAXX, DBR1, DCAF6, DCPH1, DDX21, DDX27, DDX3X, DENND3, DHX35, DHX37, DICER1, DLX5, DMC1, DMD, DMTF1, DNAI3, DNAJC13, DOCK3, DOCK4, DTNA, DYNC1I1, ECD, EFR3A, EHHADH, EHMT2, EIF1, EIF2B3, ELAPOR2, EMB, EMP1, EOGT, EP400, ERAP1, ERCC6L, EWSR1, EXOC2, FBXO32, FCHSD2, FMNL1, FOXC1, FOXF2, FOXP1, FOXP2, FRMPD3, FUZ, GALC, GBE1, GBX2, GEMIN8, GIGYF2, GIMAP5, GLS, GNAS, GNL2, GOLGA3, GPATCH11, GSPT2, GSS, GTF3C6, HDAC8, HDLBP, HEATR6, HEPACAM2, HERPUD2, HNRNPU, HOOK3, HSD17B14, HSF2, HSP90AA1, HTR2B, IFNAR1, IFRD1, INAVA, INSIG2, INTS2, INTS6, IQGAP3, ITPRID1, JADE2, JCAD, JHY, KAT6A, KAT6B, KCNQ3, KDM6A, KDM7A, KIAA1549, KIF1B, KIF21A, KIF2A, KIF4A, KIF7, KLF10, KMT2A, KMT2E, KPNA2, KRT1, KRT10, KRT14, LAPTM4B, LBR, LEKR1, LIPA, LRCH1, LRP10, LRRC42, LRRCC1, LTN1, LYST, MACF1, MAN1B1, MAN2A1, MARCO, MASP1, MBD4, MBNL1, MCM3AP, MDFIC, MDM4, MECP2, MED12L, MED15, MED27, MEGF11, MESD, MICU2, MIS18BP1, MKLN1, MLEC, MRPL1, MRPL13, MSX1, MTR, MYC, MYCBP2, MYH14, MYH9, MYO1B, MYO1D, MYO5A, N4BP2L2, NAPEPLD, NAV2, NBAS, NBN, NCAPD3, NCDN, NCKAP1, NCOA2, NCOA3, NCOA7, NDUFAF5, NDUFS1, NECTIN2, NFKBIZ, NFU1, NIPBL, NMD3, NPHP1, NPNT, NR2F2, NRBP1, NRG1, NSD3, NUP88, OAS1, ODAD3, ODF1, OGT, OSTF1, OXCT1, OXR1, PACRGL, PAK3, PARP11, PARP14, PARP8, PAX4, PAXIP1, PCDH15, PCNX1, PCNX2, PCNX3, PDAP1, PDE2A, PDIA5, PGC, PGM1, PHF8, PIK3CA, PKD2, PLEKHA3, PLEKHG7, PLK2, PMM2, PNISR, PNPLA8, PPHLN1, PPP1R10, PPP3CA, PRDM10, PRDM2, PREPL, PRKDC, PRKN, PTPN12, PTPN14, PTPN6, PTPRC, PTPRZ1, PUF60, PUM2, PYCR3, QKI, RAB1B, RAB2A, RABGAP1L, RALGAPA2, RALGAPB, RASGEF1B, RBL2, RGS20, RGS7, RIC1, RNF19A, RPAIN, RPL12, RPS19BP1, RPS9, RPTN, RRAS2, RSRC1, RTTN, RUNX1, RYR2, SACK1D, SCN8A, SEC23A, SEC63, SEPSECS, SERINC1, SERPINB6, SETD2, SF3B1, SF3B3, SFSWAP, SH3BGRL2, SIPA1L1, SIRT1, SIRT7, SLBP, SLC12A2, SLC23A2, SLC25A3, SLC33A1, SLC35F5, SLC45A4, SLC4A7, SLC8A2, SMR3A, SMTN, SMU1, SNORC, SNX17, SNX8, SORL1, SOX5, SP3, SP8, SPTBN4, SREBF1, SREBF2, SRPRB, SRSF4, SRSF7, STXBP3, SULT1C4, SUZ12, SYN3, SYNE1, TAF1, TALDO1, TAS1R1, TBC1D15, TBL1X, TBR1, TCF7L1, TDRD3, TENT4A, TERF2IP, TGFBR1, THADA, THBS1, TIMM44, TIPARP, TMED9, TMEM131, TMEM70, TMEM86A, TMEM97, TMPRSS6, TMX2, TOB1, TOP1, TPK1, TRAPPC9, TRIM24, TRIO, TSC22D1, TTC39C, TTC5, TTC8, TXNIP, TYW1B, UACA, UBA1, UBA3, UBAC2, UBE3C, UBXN7, UGT2B7, UIMC1, ULK4, URI1, USP32, USPL1, VCPIP1, VPS13A, VPS13B, VPS33B, VSX1, VWF, WASHC4, WDFY3, WDR12, WDR19, WDR36, WWC2, WWTR1, XPA, YTHDF3, YWHAZ, ZBTB10, ZC3HAV1, ZDHHC17, ZEB2, ZFAT, ZMYND8, ZNF367, ZNF703
Column: pone.0210891.s006.xlsx-Diag_N16_indels-Genes
Caption: NEONAB data variants, filtered.(XLSX)  Click here for additional data file

Paper: PMC6375556 (part 1 of 4)
